Gene lists read by software from the paper's tables and supplementary files (Rummagene). Names were converted to human gene symbols, whatever the organism studied; row order is not kept.

Genes (62): LARS1, PACS2, HDAC8, LUC7L2, KRI1, HSD17B11, MARK3, LRPPRC, IGF1, GJB2, MAP4K5, MAGEA2, IER2, LCP1, KIAA0319L, HDAC5, LPCAT4, HAUS8, FAM168B, LYPLA1, MACF1, LCN8, ERG, LIG4, GTF3C1, INPP5B, ADGRG2, FCGBP, ILRUN, HOPX, KCNJ11, KMT2E, KIAA0930, FARP2, KIF21B, HIP1, ITPKA, METTL16, MRPL37, GALNT14, MLLT1, LARP4B, MAPK3, KAT6B, MOAP1, MAP4K4, JMY, KCTD15, PCDHGA4, LRRC8D, MAP2K1, EPB41L1, HERC4, RAB37, BAHCC1, JMJD8, KSR1, FBXL16, HUWE1, EEF1AKMT2, MEF2A, LATS2
Column: supp_gad.262170.115_TableS1_Translocation_and_control_genes.xlsx-Translocations_gene_74_cont_100-control_gene32
Caption: Supplemental Material

Genes (60): MLLT3, HLCS, LEFTY2, LSM14A, DNAH1, IL1RAPL1, KCTD17, PCDHGA10, KLHL11, MAP4, JPH4, LIMS1, HHAT, EIF2AK1, DOCK2, LUZP1, MEF2C, KCNK7, GLIPR2, LCMT1, MYH9, EPN2, HBEGF, SH3BP2, IRF2, IGF2BP2, HSPA9, MAGEA2B, LY75, MPDU1, FGFR2, GFOD1, LMLN, IFFO2, LATS2, FGFR4, KRT8, HIBADH, SPIDR, PRORP, LCP1, GRIA3, MBD2, IARS2, IER5, GK3, MFSD11, LDLRAD2, LZTFL1, MARVELD1, LTBP4, FER1L5, LPIN1, MAP7, HNRNPF, MRPS21, LRP10, KLF1, NHSL3, LHFPL2
Column: supp_gad.262170.115_TableS1_Translocation_and_control_genes.xlsx-Translocations_gene_74_cont_100-control_gene33
Caption: Supplemental Material

Genes (65): MAGEA3, LGALS3BP, EVC, IFI16, LYN, LMO7, FTCD, MLYCD, KLHDC8B, MCM7, HJURP, FRMD4A, ITGA9, RNF10, IQCN, IQUB, MBNL3, MBNL2, MAP3K3, GRID1, HNRNPM, GPX2, SKI, MORC2, ECPAS, LMNB1, HIP1, HIVEP1, LIMD1, HOMER2, KAT2B, LONP1, LCMT1, GLYR1, LRRC57, KIFC3, ERGIC1, IGBP1, IQGAP1, LUC7L2, SPTBN1, MRPS25, ME3, CRACD, PCDHGA3, LRRC8D, LRRC61, KCNC3, LIMA1, MRFAP1, LHPP, MEMO1, MRPL1, LGI3, HIPK2, IL3RA, TBXAS1, LY75-CD302, MGST2, MBD2, KISS1R, LAX1, SMIM45, GNAL, IFITM1
Column: supp_gad.262170.115_TableS1_Translocation_and_control_genes.xlsx-Translocations_gene_74_cont_100-control_gene34
Caption: Supplemental Material

Genes (59): HIVEP2, IFITM2, HNRNPUL1, LUZP1, IL4R, LZTFL1, DPYSL3, PCDHGA9, KCNIP2, INSR, KATNAL1, FXYD6-FXYD2, LPIN2, GALNT14, LENG9, CCDC183, MRPL20, MRPS27, MMP28, MAN1A1, AHNAK, SLC9A3, LITAF, LSM14A, MLH1, MBNL2, LSM14B, LLGL2, NECTIN2, MAPK1, MINDY4, PRORP, MCTP2, LIMD1, MIF4GD, SLC18A2, MREG, ITPKB, KRT8, KLHDC7B, LNX2, MBOAT1, LSM1, HIRA, HLCS, GYPC, GRAMD1B, LHX3, SH3TC1, IQGAP2, IFRD1, LILRA1, GABRD, ITGA1, MECP2, IK, MSL1, MIB1, LIMA1
Column: supp_gad.262170.115_TableS1_Translocation_and_control_genes.xlsx-Translocations_gene_74_cont_100-control_gene35
Caption: Supplemental Material

Genes (58): LMAN2L, HOOK3, LYN, MACF1, MAPK6, MBOAT1, WDR97, KLHDC9, GALNT14, MED12L, GAREM2, KANK1, LZIC, HTT, KLHL21, LRRC27, MANBA, MRPL49, LIF, INTS10, MMS19, MORN4, TECPR1, HMBOX1, LUC7L2, LRRC8D, LILRA2, LLPH, MTFR1L, IFITM3, CASTOR2, THTPA, HOPX, GRK4, MERTK, IP6K2, ITGA8, LARP1, MAGEA6, ITGA9, LETM1, KIAA0586, HDAC1, CYFIP2, PCDHGB1, HECW1, MBOAT2, GLT1D1, LIMK2, CRACD, LPCAT1, LOC728743, MKLN1, IL6R, PAK2, MRPS28, MAN2C1, LMF2
Column: supp_gad.262170.115_TableS1_Translocation_and_control_genes.xlsx-Translocations_gene_74_cont_100-control_gene36
Caption: Supplemental Material

Genes (58): LINGO4, UPF1, MED13, MACROD1, MRPS24, MAP4K5, MOB1B, ITGAL, MSRB3, METTL16, KRABD3, LMNB2, LIMS1, JOSD1, MAGEC1, TACC1, MAP1A, IRF3, PKD1, HMGA2, KLHL17, HDC, MAGT1, KANK1, GNAL, MBOAT2, LRSAM1, GRK5, GFRA2, ITPR1, ABHD2, LYPLA1, MTF1, MCCC1, INPP4A, LSM14A, IGF2BP3, HSF2BP, IPO7, MLF2, IDS, PCDHGA1, GFAP, MAPKAPK5, ACIN1, KLHL35, NACA, LYRM4, KMT2C, MPPE1, ITGBL1, M6PR, LILRB5, HPR, SUSD6, LRRC14, MATCAP2, RANBP3
Column: supp_gad.262170.115_TableS1_Translocation_and_control_genes.xlsx-Translocations_gene_74_cont_100-control_gene37
Caption: Supplemental Material

Genes (56): MPHOSPH8, MEF2C, ZNF609, GNG4, MAGEC2, MACF1, MARK2, LONP2, MTMR1, GARRE1, INSR, LATS2, NCSTN, PCDHGA2, LONP1, TMEM94, MRPS7, MAX, ISYNA1, LRTOMT, IRAK3, JAK1, HEY1, MR1, KLK1, MAP1S, LUC7L2, LAMB2, CEP162, HUNK, JPH1, HSD17B6, MED10, INTS3, GLI2, MARK4, MAP7, LGI4, APBB1IP, GPR153, MOAP1, MAMDC2, RGS10, LUC7L, MGMT, HS2ST1, NHSL3, HNRNPF, MCCC2, LRRC47, KMT2E, N4BP2L2, RAB40C, LZTFL1, PATJ, KARS1
Column: supp_gad.262170.115_TableS1_Translocation_and_control_genes.xlsx-Translocations_gene_74_cont_100-control_gene38
Caption: Supplemental Material

Genes (55): NDUFAB1, GRAMD1B, MAGT1, INTS9, IKZF2, MEMO1, LYPLA1, LSM14B, MBOAT1, RBM6, MON2, INSC, NCK1, ITGB1, MRAP, IP6K2, PCDHGA11, LPCAT1, HFE, MBNL1, KCNH5, UVSSA, MADD, KATNIP, JARID2, ARMH1, JMJD8, GRIN2C, INTS6, P3H3, MPDU1, MCPH1, MTO1, GNAO1, LDLR, BLTP2, MANBAL, CCDC191, KREMEN2, MSMP, MPHOSPH9, MAP4, HDAC4, THOP1, HNRNPM, LIMD1, MAMDC2, DEPTOR, MAP4K2, DEAF1, LPIN2, MAST3, MED28, MAP2K1, MGST2
Column: supp_gad.262170.115_TableS1_Translocation_and_control_genes.xlsx-Translocations_gene_74_cont_100-control_gene39
Caption: Supplemental Material

Genes (58): METTL17, LRRC57, KLHL6, NCOA1, KDM1A, LZTFL1, PAK4, KALRN, MIB1, JAZF1, NAPA, IST1, MED26, MAP3K14, IMMP2L, MRE11, LINGO3, MCTP2, NDUFB2, PACS1, LINGO1, MTG1, CEP295, JUNB, MYC, MAPK3, MDN1, LRRC8D, KIAA1191, MRTFA, IL17RB, MPI, NEK6, HIVEP3, MAP4, STIM1, HNRNPUL1, MPZL1, MAMDC2, ADGRD1, MAS1L, MAP3K5, MBTPS1, GRK5, KIAA1549, KCNMB2, MAML1, ITPKB, LOC391322, LSM4, LRRC8A, MAPK1, ADGRL1, IQSEC3, HLA-DOB, HEATR4, KAT6B, HID1
Column: supp_gad.262170.115_TableS1_Translocation_and_control_genes.xlsx-Translocations_gene_74_cont_100-control_gene40
Caption: Supplemental Material

Genes (58): MTHFSD, SANBR, MRFAP1, MCHR1, PPP2R1A, LYN, MAP2K1, HR, INPP4B, MAGOH, MARK4, INHBC, METTL3, ME3, MAGT1, MANBA, KCNN2, LSP1, MAP4, LSS, KLF9, KCNJ6, STK32C, MYD88, MAP3K3, MAPK14, JUND, MCCC2, KSR1, CYTH1, MYLK4, IGF2R, GREB1, KANSL3, KATNIP, SPIDR, KMT2C, FAM120A, LTBR, MED12L, KDM3A, NDUFC2, MRPL48, MBD6, MAPK1, LLGL1, MRPL1, LRRC8A, UNKL, HIVEP3, KRTAP5-10, LPP, HLA-DQB2, NCOA7, BORCS8-MEF2B, FAM53B, KCTD1, HDAC4
Column: supp_gad.262170.115_TableS1_Translocation_and_control_genes.xlsx-Translocations_gene_74_cont_100-control_gene41
Caption: Supplemental Material

Genes (60): MRPS28, HDLBP, USF3, MDM4, NDUFS2, MANBA, AFF1, MRPL20, LZTR1, TMEM131L, MECR, ARVCF, CRACDL, MAPKAPK2, SDK2, CRACD, MRPS5, MALSU1, KLF2, KPNB1, MSRA, KDM5C, TMT1A, MAP4K4, HOXA1, MAP3K3, LSS, NBPF1, GTF2IRD1, HIVEP3, MAP7, IL17REL, MED13L, INVS, MAPKAP1, LRFN4, LZTFL1, MCRS1, HOPX, SHANK3, LDLRAD4, KCTD16, MYOZ3, FLNB, METTL16, METAP1D, MYL6, KMT2E, NCOR1, CFAP97, KRTAP5-7, MAPRE2, PFKFB3, LRCH2, DRC10, KSR1, MBP, MEGF8, HOMER2, MAEA
Column: supp_gad.262170.115_TableS1_Translocation_and_control_genes.xlsx-Translocations_gene_74_cont_100-control_gene42
Caption: Supplemental Material

Genes (58): MTMR12, SLC25A25, KRTAP5-8, MGA, MYL6B, ST6GAL1, ITGB5, ZNF395, IRF4, MAPK1, MED22, MGST2, LMTK2, IPO11, KIF11, MARK3, LRRC24, MBP, LEPROT, LRCH3, IGF2R, KIAA1217, MEF2C, KIF5B, ADAMTS14, MN1, MAPK14, MAN2B2, MRPL49, KHDRBS1, LATS2, MED26, LTBP4, ZSCAN18, MRRF, MAPKBP1, NBPF10, MLXIP, NDUFS6, NIFK, MED10, LZTS2, NEXMIF, LGALS1, MAPRE2, CFDP1, MED1, MGMT, LHFPL2, MACF1, KIAA1549, MTMR2, HSH2D, ITPKA, HSPA12A, RARA, HOXA2, NDUFS4
Column: supp_gad.262170.115_TableS1_Translocation_and_control_genes.xlsx-Translocations_gene_74_cont_100-control_gene43
Caption: Supplemental Material

Genes (56): MOK, ERG, HP, IL34, MBOAT1, MARK2, ARFGEF3, KATNAL2, ITFG1, IDS, MBTPS1, LIMD1, MED29, MAD2L2, KIF27, MAPRE2, MAEA, MAPKAP1, NSMCE3, KIF13B, MEIS1, MRPL54, NCAPD3, METTL9, IQSEC2, MON2, MTOR, MRPL14, PEMT, MYCBP2, LIMS1, NFIX, KCNC3, HTRA3, NAA38, MAPK6, MAMDC2, MTAP, MECP2, IRF6, METTL17, MGAT5, LGALS8, LIMD2, KRCC1, UBE2R2, SPNS2, NECAP2, MINK1, MICU1, NCF2, BLTP2, ZNF83, KITLG, NEDD4, LRP6
Column: supp_gad.262170.115_TableS1_Translocation_and_control_genes.xlsx-Translocations_gene_74_cont_100-control_gene44
Caption: Supplemental Material

Genes (57): NDUFB11, NFAT5, TTYH3, NAA15, SNAP47, LYPLA2, NEIL2, MARK3, MAN2B2, MAU2, LRRC8D, CNOT1, MRTFA, KIF16B, LCN10, KCTD21, INSR, MAFG, KLF8, KCNH3, PLPPR2, MTHFD1, GAB2, MRPS28, LAMP2, NEDD8-MDP1, ILF3, MFSD11, KIAA1549L, ITGA11, ME3, THRA, MGMT, MMP24, NCAPG2, MEN1, MRPL15, MRPS7, LHPP, IQSEC3, MARF1, KLHL14, LRIG1, MAP7, MIB1, MCFD2, ITPR2, CEMIP, MOGAT3, MAPRE2, MGST2, MORN1, LRRC1, MYO5C, TMT1A, LRRC59, SREBF2
Column: supp_gad.262170.115_TableS1_Translocation_and_control_genes.xlsx-Translocations_gene_74_cont_100-control_gene45
Caption: Supplemental Material

Genes (59): KMT2E, ETS1, JAKMIP1, LANCL1, SH2D3C, KMT2A, CARMIL1, LCN12, MED15, MTMR2, DENND11, NCEH1, JAK2, METTL16, HSPA1L, MAP2K3, MCM3AP, MRGPRX1, NENF, MRC2, SLF2, MARK3, LYRM1, COMMD7, NAA35, NUDT3, LRRC56, MICU1, MMP28, MAFK, KLHDC1, LRP10, LINGO4, KIF26B, OBSCN, KCTD7, MEPCE, NFS1, MRPL18, KIF1B, MTOR, LAMA2, MAPKAP1, LYN, MTA2, MGST2, NDUFS3, CRACDL, LRRK1, MCCC1, MDK, MIS12, NCK2, ADCY7, INTS3, WDR97, NFKB1, ITGB5, MTMR12
Column: supp_gad.262170.115_TableS1_Translocation_and_control_genes.xlsx-Translocations_gene_74_cont_100-control_gene46
Caption: Supplemental Material

Genes (62): LCP1, MRGPRX4, TRAF5, LCN2, MATR3, NIFK, MTO1, MED24, IQSEC2, MAU2, MTA1, KANSL1L, MTSS1, MAP2K1, KLHL3, PITPNM2, MN1, SKI, IGLL5, KAZN, MARK3, NHP2, NFATC2IP, NDRG3, KMT2A, LRRC3, KLF9, KIF18B, MED1, MRPS21, IP6K2, MAN2C1, NEK4, MGMT, MACF1, LILRB1, NFATC1, MFGE8, TBXAS1, NIPAL2, MAPRE1, KLHL2, NDE1, MEPCE, MOB1B, DTD1, KCNB1, MYD88, LRRC49, NARS2, MCCC2, MAD2L2, MAPRE2, LY6E, NLRP2, KIAA1671, NACC2, LRRK1, MRTFA, MLXIP, P3H2, MYCBP2
Column: supp_gad.262170.115_TableS1_Translocation_and_control_genes.xlsx-Translocations_gene_74_cont_100-control_gene47
Caption: Supplemental Material

Genes (60): NDRG3, MED15, NME2, IL3, PRKCB, TLNRD1, NARS2, NF2, SIN3B, NFX1, MRC2, MCM3, MYO5C, KLHL20, MAD1L1, NBAS, LCN6, LTB, MAPK1, MRPS23, MAP1A, MBTD1, LURAP1, MFSD6, LIPA, MAP3K15, KCNE1, NLK, MT1A, MGMT, MAP2K2, MAP1LC3A, KIF26B, N4BP1, MEF2D, SNU13, NDRG4, NLRP3, MBNL2, LRRC4C, MRPS27, SH3BP2, MYL6, KDM6A, MMS19, LAP3, MLLT10, KIFC1, KCNQ1, LGR5, EZR, LARS2, MLLT11, MLH1, MAP4, MPHOSPH9, MICALL1, IRAK2, LYL1, FAM234A
Column: supp_gad.262170.115_TableS1_Translocation_and_control_genes.xlsx-Translocations_gene_74_cont_100-control_gene48
Caption: Supplemental Material

Genes (58): ITGAE, MBOAT1, NNT, MTHFD1L, NOL9, IL4, NDE1, VAC14, TESMIN, MDC1, NAA25, MEIS1, KLHL7, MGST2, DNAAF11, KIAA0586, LGALS8, TNK2, MORC3, NOP10, MED24, CEMIP, LTC4S, MSRB3, TXNRD1, LCN8, MED27, NCK1, MICAL1, MAX, KLHL10, MSL1, NFYC, MAF1, NME1-NME2, KCNIP3, MRPL18, CYFIP2, MEST, MPZL1, LHFPL3, NMNAT1, MYH10, KIRREL1, SLC75A1, NFAM1, MCCC1, KDM5C, NBAS, MAPK1, NFATC2, PALM, MYL6B, MT1B, LDLRAD3, MAP1S, MGRN1, TNS1
Column: supp_gad.262170.115_TableS1_Translocation_and_control_genes.xlsx-Translocations_gene_74_cont_100-control_gene49
Caption: Supplemental Material

Genes (59): TACC1, LITAF, NOA1, NOP56, MAP2K7, MARCKSL1, MYCBP2, PIK3R5, RALGDS, MZT2A, IRAG2, MRPL48, MBOAT2, LDHD, NHSL2, MEIS1, NADK, NHEJ1, MCCC2, MREG, MKRN1, METAP1, MAPKAP1, MBLAC1, MICU1, BLTP2, NDRG3, NFIC, NMT2, NCOA1, RIC1, NOM1, MKNK1, KCNK9, NAPB, MYCBP, LRRC8C, LIFR, SLC12A7, IGF2BP2, IL6, LIMCH1, NOTCH2, MTSS1, MARK3, MRPL33, KIRREL3, KLHL8, KIAA1671, MPHOSPH8, MX1, MED18, MID1IP1, KATNIP, MFHAS1, MYO5C, MLX, AGAP3, KRT72
Column: supp_gad.262170.115_TableS1_Translocation_and_control_genes.xlsx-Translocations_gene_74_cont_100-control_gene50
Caption: Supplemental Material

Genes (58): MAP4K2, NOMO1, DOCK8, NCOA2, IFT140, PDPK1, KIRREL1, MPHOSPH9, CEMIP, GAK, NDUFA10, NDE1, LARGE1, MIEN1, NBEAL2, LIN52, MRPL46, KCNN3, MASP2, NTNG2, MX2, METTL9, NOB1, LMO2, MLEC, MRPL48, LEFTY1, MRRF, LTBP1, ME3, NCOR1, MED19, NCK2, METAP1, MON1B, LITAF, N4BP2L2, LSM14A, NCBP2, NPIPB3, GALNT2, NLRP1, LAMP1, MFSD6, MC1R, ITGB2, MICAL2, NBR1, MAZ, RELCH, ITGB1BP2, KMO, MRTFA, MLLT1, MTMR14, LAX1, NDUFB11, OST4
Column: supp_gad.262170.115_TableS1_Translocation_and_control_genes.xlsx-Translocations_gene_74_cont_100-control_gene51
Caption: Supplemental Material

Genes (58): NAT10, LTA4H, NR4A1, NUDCD3, MSRA, LEFTY2, CIITA, NTRK1, NCOA6, NDUFS4, MARK3, NDUFC2-KCTD14, MAPK11, NDEL1, NPC1, NOTCH1, KMT2A, NPLOC4, MESP1, PABPN1, NQO1, NR3C1, NDUFV1, MICU1, CNST, LDLRAD3, MCOLN1, NCOA7, L3MBTL3, LYST, MED9, ITLN1, HDAC5, LGR6, NDUFA1, NHSL2, MPI, LITAF, MPP1, KIAA0513, AGPAT3, MYBL2, LPCAT3, LRP8, MRPL48, MFSD6, MLST8, MRRF, LDLRAD4, LNX1, NAA60, LPIN3, KIFAP3, NOLC1, MDK, NCOR1, PRKCH, MRPS10
Column: supp_gad.262170.115_TableS1_Translocation_and_control_genes.xlsx-Translocations_gene_74_cont_100-control_gene52
Caption: Supplemental Material

Genes (57): TSC2, LUC7L3, MPST, NCAPD2, NUDCD3, NCOR1, NFATC2, MRPL45, OBSCN, LRP3, LAMC1, NRDE2, MSH2, KIAA1671, LGR6, KBTBD7, METTL21A, MT1M, OGDH, MOB1B, NRROS, NRDC, NEK4, CDK11B, NDUFB1, ZNRF1, NEDD4, MORC3, SLC75A1, NFE2, NLRP1, METRN, MICU1, ACOT7, ZNF609, MAGI2, KLF12, NDUFAF2, CARMIL3, PCBD1, NADSYN1, MRTFA, MYO19, MAPK12, MOGS, MTAP, NDRG3, NPEPL1, MYO15B, MRPS23, MSRA, STAT3, KMT2A, NSUN4, METRNL, NPM1, LRRC41
Column: supp_gad.262170.115_TableS1_Translocation_and_control_genes.xlsx-Translocations_gene_74_cont_100-control_gene53
Caption: Supplemental Material

Genes (57): L3MBTL3, PLXND1, NDRG1, NDST1, MAPK3, KIRREL1, MUC21, NREP, MLLT10, SMG6, MRPS33, NHSL2, MSH6, ACSF3, MSL2, MTM1, CCDC69, NEGR1, KIAA0930, GATB, MID1IP1, NDUFS4, NRBP1, NFKBIA, LRRC4, LRRC41, NTAN1, OGDH, PHB2, NEDD4, EPB41, LIN52, MTHFD1L, PDZD2, NDE1, NSDHL, NFE2L2, MRTFA, LRRC32, MFSD12, MORC3, MOB1B, MAPK4, MRPS27, NDUFB2, N4BP2, EEF1AKMT3, MRPL12, NFATC3, MPHOSPH9, LILRA3, OSBPL5, MRI1, CARMIL3, MAGI3, LYRM1, MTHFD1
Column: supp_gad.262170.115_TableS1_Translocation_and_control_genes.xlsx-Translocations_gene_74_cont_100-control_gene54
Caption: Supplemental Material

Genes (61): MTOR, NCK1, NEK7, MPHOSPH9, NUP155, MALT1, N4BP2, CYB5R3, NEGR1, DEPTOR, LCOR, LRRC71, SH3GL1, NFKBIE, DNAAF5, MTMR12, LY6G5C, MYCBP, PACSIN1, PEX14, NFE2L3, NDUFB9, NRIP1, MYF6, NDUFC2-KCTD14, PHKA2, LIN54, MAPKAPK2, LYSMD2, MTIF3, MRPL20, RFTN1, LAMC3, LRIG1, SLC61A1, MIF, MRPL28, MRPS6, MBD6, PIM1, PHACTR4, WWP2, MTMR1, NDRG1, MORC3, NUBP1, MIB2, NXF1, DNAJB6, MTHFD1, MB21D2, NEK6, LOXL2, NLRP1, LIN7B, MATR3, MTMR3, LTK, KCTD14, NIN, PALM
Column: supp_gad.262170.115_TableS1_Translocation_and_control_genes.xlsx-Translocations_gene_74_cont_100-control_gene55
Caption: Supplemental Material

Genes (58): ATP5MF-PTCD1, PIM2, PAK4, MRPL36, KIF4B, NDUFA10, MTSS1, MSH2, LMBR1, OAZ2, MRPS6, MIIP, LGR6, LIPC, NDUFB1, MCRS1, NDUFC2, NUP188, LTBP2, LYNX1, PHKA2, LRRC20, MAGEE2, NHLH2, MTMR12, STIM1, MICA, NEURL1B, GNG7, LRRC8E, NFAT5, NT5C2, LIN9, MAPKAPK2, NUSAP1, MRPS27, MRPL53, NFU1, NMNAT3, MAML2, NCOR1, PCGF3, CORO7-PAM16, YARS1, PIGL, MRPL38, NFATC3, NANS, NUDT19, METAP2, MTMR3, COMT, PHACTR4, PHF20, NHP2, NEK7, MTR, MCC
Column: supp_gad.262170.115_TableS1_Translocation_and_control_genes.xlsx-Translocations_gene_74_cont_100-control_gene56
Caption: Supplemental Material

Genes (55): CYTH1, MRPL53, MAPK8IP1, NME2, NIPBL, MRPS35, MARS2, PA2G4, MRRF, NAA60, NLRP10, NFIX, MTR, NFATC3, LYNX1, PES1, MAP2K4, MAPRE1, NARS1, NFX1, PTK2B, MYH10, NGDN, MTDH, NLRP1, MKS1, PHF8, PIGL, LMBRD1, MFSD1, PDXDC1, PARVG, PIK3AP1, SUGP2, LNPEP, KLHL33, PLP2, MGRN1, NIN, STN1, MAMLD1, MCFD2, NUP85, LRP5, PALD1, MYH11, NFS1, NDUFC2, MYO5C, NFKB1, MRPL4, MRPS34, MED22, NR2C2, NT5DC1
Column: supp_gad.262170.115_TableS1_Translocation_and_control_genes.xlsx-Translocations_gene_74_cont_100-control_gene57
Caption: Supplemental Material

Genes (56): OAS3, MXI1, JADE2, MZB1, LRRK1, KLK13, NNT, NASP, CSNK1G2, PABPC4, MTUS1, CFDP1, PCBP3, NIPAL2, P2RX7, MTHFD1, USP48, MAP2K6, NAV1, NOP56, N4BP2, MAN1C1, NAP1L4, MEN1, MAPK8IP2, MRPS6, NUP153, SLC7A5, NIN, MNT, NTF4, NMT1, LNX2, NGLY1, MADCAM1, MRPS2, NGDN, NISCH, NR2C2, PDZD2, HPCAL1, NFYC, MLYCD, NSD1, NGRN, PNMA1, MSH2, ABCG1, PLCG2, TMT1B, MCM2, NIPA1, MIS18BP1, PHKA2, MRPL43, ELK3
Column: supp_gad.262170.115_TableS1_Translocation_and_control_genes.xlsx-Translocations_gene_74_cont_100-control_gene58
Caption: Supplemental Material

Genes (58): MAST4, NF2, BRD3, NPLOC4, MTR, BAZ2A, PIK3AP1, MEI1, N4BP2L2, PCDHGA10, NLRC3, MTUS2, PEX14, NME1, LINGO2, MSH2, OLIG3, NCOA3, PHRF1, MARK3, PPFIA1, MCFD2, MRTO4, MRPS26, MAPK8IP2, NIPAL2, NCSTN, NSD1, NAT10, NLRC5, MTDH, CTBP1, PLXNC1, CORO7, LOXL2, MMACHC, OIP5, NOL7, NIPBL, MPND, UBE2R2, MFGE8, MYH10, MEX3D, PDCD7, NOTCH2, PAAF1, CENPU, NR3C1, MAP3K13, ORAI3, OLA1, MCM3AP, POLE3, RAP1GAP2, NUDCD3, KLLN, NHEJ1
Column: supp_gad.262170.115_TableS1_Translocation_and_control_genes.xlsx-Translocations_gene_74_cont_100-control_gene59
Caption: Supplemental Material

Genes (60): OOEP, ORMDL3, NKAIN2, NSMCE1, MKRN1, NDUFB10, NPEPPS, XPO6, MCOLN2, NIPAL3, MPV17L, NOA1, NHSL3, MUC16, JADE1, NIPBL, OPA1, NLRP2, KRT1, NCOA6, PAFAH2, BRD2, PPFIA1, PLCG2, MSL2, N4BP1, OARD1, MGAT4B, ACOT7, N4BP2, MCUB, PCDHGA12, MICAL2, MRPL43, PPP1R16B, MYLK4, NPRL3, MCM3, MYO7B, MUS81, PLCXD1, LRFN2, MSRB1, NBR1, POLR2G, NCK1, NREP, MAP3K15, PDHA1, DAZAP1, MRPS31, NEDD8, MTMR10, LIPI, MCAM, P2RY8, NUDCD3, MMP11, NUDT3, NHSL2
Column: supp_gad.262170.115_TableS1_Translocation_and_control_genes.xlsx-Translocations_gene_74_cont_100-control_gene60
Caption: Supplemental Material

Genes (59): SQSTM1, NT5M, LOXL2, MRPS18B, PLEKHO2, MYO5A, MVD, MRPS35, GAB2, PALB2, PHKA2, OR10G3, NLRP3, MUC1, PCDHGA2, GREP1, MYOM2, NUDT3, PQBP1, SNU13, NR2C2, MEST, MTDH, MYO10, MICAL3, IL3RA, NDUFB7, NUP214, SUSD6, NFATC3, NUP210, NINJ2, N4BP2, MTR, NLK, AGPAT3, OSBPL8, MCTP1, NRIP1, PABPN1, PBDC1, NPTN, PPP2R5C, PRKAG2, LTBP2, P2RX4, MMP15, PLXNC1, NCOA7, NOL7, NANS, PEBP1, NKAIN2, MDFI, CHMP4B, MAST2, MRPL4, NCKAP1L, UPF1
Column: supp_gad.262170.115_TableS1_Translocation_and_control_genes.xlsx-Translocations_gene_74_cont_100-control_gene61
Caption: Supplemental Material

Genes (56): OSBPL9, MYBBP1A, NEURL1, NME7, MYO18B, PPFIA1, PTPRA, MCU, NFKBIA, VAC14, NUP93, MYLK, PRKX, NRDC, LRCOL1, NR1D2, MCF2L2, MTF2, MMP17, NOD1, MYO1F, NIPSNAP1, ACLY, OTUD5, PIGL, NPC2, OLA1, NAA25, N4BP2, NUMB, PCBD1, N4BP1, PRELID1, PCP4L1, OR10G4, NCOA6, LMNA, MUC20, MEX3D, NUP188, PECAM1, MRPL43, NIN, VCL, NFATC3, PDCL, MYCN, NONO, NAA10, NLK, PCDHGA3, PANX1, LPCAT1, PLOD1, MKRN1, MAN1C1
Column: supp_gad.262170.115_TableS1_Translocation_and_control_genes.xlsx-Translocations_gene_74_cont_100-control_gene62
Caption: Supplemental Material

Genes (60): MAMLD1, NOTCH2, LRRC28, LPXN, NME7, NUP98, N4BP2L2, PEF1, MPHOSPH8, CXXC5, PIK3R6, ZMYND8, NAPRT, OXCT1, MXD1, PCGF3, OAT, MMP25, NUDT2, NCK1, OPA1, ALDH2, MVD, PCDHGA8, NSUN2, LRRC14B, MYL4, PGLS, NCOA3, NNT, MED27, PAQR8, MYOM2, PCDHGA4, NOL9, BEX3, PNPLA6, PDE12, PCSK7, SH3BP4, MAPT, TLE3, MLN, PRR5L, SH3TC1, COPS9, NDRG3, NKD1, ETS1, ODF2, METTL24, NACC1, NSMCE1, OR10G7, MYO5B, PPM1H, NIN, PRG2, NAA25, NSD1
Column: supp_gad.262170.115_TableS1_Translocation_and_control_genes.xlsx-Translocations_gene_74_cont_100-control_gene63
Caption: Supplemental Material

Genes (57): PDHB, RIPOR2, PLCG2, PCDHGA5, MYL6B, LRRC3C, OXSR1, ODC1, MOV10L1, NCOA3, PARP12, TNFAIP8, NCOA6, PDIA5, NCAPD3, POLD1, LRCH3, MYBBP1A, NPRL3, OR10G8, MYOF, MAPKAPK2, OGDH, NDUFA10, RAB34, NFIX, MAN1C1, OTUD5, NAV1, NME4, OSBPL8, METTL24, NCK1, NPEPPS, MSLN, METTL8, PACS1, NUDC, PFKFB3, NR2C2, PHB2, MUC6, PGD, MYOZ3, NT5C2, PTK7, NPHP4, PPP2R5C, MYB, TOP1MT, MPP1, MAN2A1, PRR13, NUP160, PIEZO1, PDCD2L, LTBP4
Column: supp_gad.262170.115_TableS1_Translocation_and_control_genes.xlsx-Translocations_gene_74_cont_100-control_gene64
Caption: Supplemental Material

Genes (57): FAM168B, NUDT3, PHB1, NT5C, MRPL45, NAT14, NEK9, MUC4, OSGEP, OSBPL9, NCAPH2, NCOR1, LRRC73, BTBD2, PRDM2, OR10G9, NUDCD3, PBX1, LRP6, NAA50, NEURL1, PFKP, NCOA3, NR3C1, PCDHGA6, MGAT5, NTN1, POMGNT1, ARHGEF17, MYT1L, MYBPC3, DTD1, EPS15L1, NCKAP1L, NUTF2, NUP85, PACS1, MLLT1, NEK4, PDE1B, PIH1D1, NPR3, PARP9, PTPN9, NUP88, PAN3, OS9, PLXNC1, MST1R, MAP7D2, PFDN4, P2RY8, MZF1, MAP2K4, MGAT4A, PSENEN, NSD1
Column: supp_gad.262170.115_TableS1_Translocation_and_control_genes.xlsx-Translocations_gene_74_cont_100-control_gene65
Caption: Supplemental Material

Genes (58): MZT2A, NFATC3, NR2C2, OR10H3, NT5DC1, INTS1, PSMB4, PAN3, NEMF, NCOA6, NEIL2, NR3C1, PHLDB3, MATN2, PDZD2, ARAP1, PIM1, PIGH, LRRC28, MYO7B, HDAC7, PPIL2, MSH6, NUMB, POLR1A, OAS3, NCKIPSD, LY6K, NIN, OSBP2, TENT4A, PRKAR2A, PRKCB, OAS2, PTPRE, PBLD, NDFIP1, PDS5A, PGS1, PA2G4, NKPD1, PPM1H, OAZ1, NF2, PCDHGB1, NAV2, PIGS, NSMCE2, NRDC, PFKFB3, PABPC4, NACAD, PAFAH1B1, PAPSS1, OTUD5, MAP2K5, MIPEP, CUL4A
Column: supp_gad.262170.115_TableS1_Translocation_and_control_genes.xlsx-Translocations_gene_74_cont_100-control_gene66
Caption: Supplemental Material

Genes (61): PHACTR4, PLXNB2, CLSTN1, NEK9, PCDHGB2, PBDC1, PPP1R12C, PARP1, NSMAF, STN1, MAEA, NFASC, NFATC3, NINJ2, PAK2, NAALADL1, NUP153, PSMB6, PAPSS1, NIN, POM121, NFKBIL1, NANS, PCBD2, NR2C2, PALD1, IRAG1, NDOR1, LZTS1, PAIP2, NDUFA12, TBCD, NOS3, PIGT, NEK4, MAP3K4, PDCD11, NAA10, PIGZ, PLIN2, NSUN6, OSBPL2, TXNRD1, LRRC8B, NT5C2, CREB3L2, ASPNAT, OVCA2, OR10S1, JADE2, NCAM1, RANBP10, NSD1, PPP6R1, PAWR, PRKCQ, NDUFAF3, PIM2, MOCS3, OLA1, PEX14
Column: supp_gad.262170.115_TableS1_Translocation_and_control_genes.xlsx-Translocations_gene_74_cont_100-control_gene67
Caption: Supplemental Material

Paper: PMC4511214 (part 2 of 3)
